Paper: PMC10025971 (part 9 of 16)
Source: Rummagene, which extracts columns of genes from supplementary tables. Genes are given as human symbols even where the study used another organism, and not in the table's order.

Column: mmc19.xlsx-immune-Unnamed_131
Caption: of each sample using the "GSVA" R package.29 Detailed information is available in the **Table S18**  Table S18. Gene signatures mentioned in the study for GSVA analysis, related to Figures 3 and 4
Genes (7): ABCC5 EXT1 MED17 NADSYN1 NDUFB4 SLC6A12 TACO1

Column: mmc19.xlsx-immune-Unnamed_132
Caption: of each sample using the "GSVA" R package.29 Detailed information is available in the **Table S18**  Table S18. Gene signatures mentioned in the study for GSVA analysis, related to Figures 3 and 4
Genes (7): AHCY EXT2 FPGS LDHAL6A MED7 NDUFB5 NUP107

Column: mmc19.xlsx-immune-Unnamed_133
Caption: of each sample using the "GSVA" R package.29 Detailed information is available in the **Table S18**  Table S18. Gene signatures mentioned in the study for GSVA analysis, related to Figures 3 and 4
Genes (7): AASDHPPT FAM162A NDUFA11 NDUFB6 NUP153 SECISBP2 SPTLC3

Column: mmc19.xlsx-immune-Unnamed_134
Caption: of each sample using the "GSVA" R package.29 Detailed information is available in the **Table S18**  Table S18. Gene signatures mentioned in the study for GSVA analysis, related to Figures 3 and 4
Genes (7): ECSIT EEFSEC FBP2 FITM2 NDUFB7 NUP214 SLC19A3

Column: mmc19.xlsx-immune-Unnamed_135
Caption: of each sample using the "GSVA" R package.29 Detailed information is available in the **Table S18**  Table S18. Gene signatures mentioned in the study for GSVA analysis, related to Figures 3 and 4
Genes (7): CCN2 FKBP4 NDUFAF3 NDUFB8 PHGDH SLC46A1 SLC9A1

Column: mmc19.xlsx-immune-Unnamed_136
Caption: of each sample using the "GSVA" R package.29 Detailed information is available in the **Table S18**  Table S18. Gene signatures mentioned in the study for GSVA analysis, related to Figures 3 and 4
Genes (7): COX16 CYP2R1 FUT8 NDUFC1 NUP37 PCYT1A PSPH

Column: mmc19.xlsx-immune-Unnamed_137
Caption: of each sample using the "GSVA" R package.29 Detailed information is available in the **Table S18**  Table S18. Gene signatures mentioned in the study for GSVA analysis, related to Figures 3 and 4
Genes (7): COX19 GAL3ST1 NAXE NDUFC2 NUP43 PCYT1B PSAT1

Column: mmc19.xlsx-immune-Unnamed_138
Caption: of each sample using the "GSVA" R package.29 Detailed information is available in the **Table S18**  Table S18. Gene signatures mentioned in the study for GSVA analysis, related to Figures 3 and 4
Genes (7): ALDH1L2 COQ10A GALE MID1IP1 NDUFS1 NUP50 SLC5A5

Column: mmc19.xlsx-immune-Unnamed_139
Caption: of each sample using the "GSVA" R package.29 Detailed information is available in the **Table S18**  Table S18. Gene signatures mentioned in the study for GSVA analysis, related to Figures 3 and 4
Genes (7): AANAT ALDH7A1 COQ10B GALK1 MMADHC NDUFS2 NUP62

Column: mmc19.xlsx-immune-Unnamed_140
Caption: of each sample using the "GSVA" R package.29 Detailed information is available in the **Table S18**  Table S18. Gene signatures mentioned in the study for GSVA analysis, related to Figures 3 and 4
Genes (7): CD320 D2HGDH DAB1 GALK2 NDUFS3 NUP88 PIPOX

Column: mmc19.xlsx-immune-Unnamed_141
Caption: of each sample using the "GSVA" R package.29 Detailed information is available in the **Table S18**  Table S18. Gene signatures mentioned in the study for GSVA analysis, related to Figures 3 and 4
Genes (7): ADHFE1 AGMAT CTRB2 GAPDHS GNPAT NDUFS4 OMD

Column: mmc19.xlsx-immune-Unnamed_142
Caption: of each sample using the "GSVA" R package.29 Detailed information is available in the **Table S18**  Table S18. Gene signatures mentioned in the study for GSVA analysis, related to Figures 3 and 4
Genes (7): CUBN GCLC L2HGDH MLYCD NDUFS6 PPP2CA SRM

Column: mmc19.xlsx-immune-Unnamed_143
Caption: of each sample using the "GSVA" R package.29 Detailed information is available in the **Table S18**  Table S18. Gene signatures mentioned in the study for GSVA analysis, related to Figures 3 and 4
Genes (7): DECR1 DHFR2 GFPT1 NDUFAF2 NDUFS7 PPP2CB SMS

Column: mmc19.xlsx-immune-Unnamed_144
Caption: of each sample using the "GSVA" R package.29 Detailed information is available in the **Table S18**  Table S18. Gene signatures mentioned in the study for GSVA analysis, related to Figures 3 and 4
Genes (7): AGXT DGAT1 GLCE GPC2 HSPG2 NDUFS8 TMEM126B

Column: mmc19.xlsx-immune-Unnamed_145
Caption: of each sample using the "GSVA" R package.29 Detailed information is available in the **Table S18**  Table S18. Gene signatures mentioned in the study for GSVA analysis, related to Figures 3 and 4
Genes (7): ACAN ALDH3B1 GLRX GPIHBP1 NDUFV1 PDPR SQOR

Column: mmc19.xlsx-immune-Unnamed_146
Caption: of each sample using the "GSVA" R package.29 Detailed information is available in the **Table S18**  Table S18. Gene signatures mentioned in the study for GSVA analysis, related to Figures 3 and 4
Genes (7): ALDH3B2 GMPPA LMBRD1 NCAN NDUFV2 SLC25A14 SUOX

Column: mmc19.xlsx-immune-Unnamed_147
Caption: of each sample using the "GSVA" R package.29 Detailed information is available in the **Table S18**  Table S18. Gene signatures mentioned in the study for GSVA analysis, related to Figures 3 and 4
Genes (7): DARS1 GMPPB HSD17B1 MMACHC NNT UCP3 VCAN

Column: mmc19.xlsx-immune-Unnamed_148
Caption: of each sample using the "GSVA" R package.29 Detailed information is available in the **Table S18**  Table S18. Gene signatures mentioned in the study for GSVA analysis, related to Figures 3 and 4
Genes (7): EPRS1 ETFDH GNE HSD17B2 MOCOS NQO2 PGK1

Column: mmc19.xlsx-immune-Unnamed_149
Caption: of each sample using the "GSVA" R package.29 Detailed information is available in the **Table S18**  Table S18. Gene signatures mentioned in the study for GSVA analysis, related to Figures 3 and 4
Genes (7): GNPDA1 HAGH HSD17B3 IARS1 NFS1 OAT PGK2

Column: mmc19.xlsx-immune-Unnamed_150
Caption: of each sample using the "GSVA" R package.29 Detailed information is available in the **Table S18**  Table S18. Gene signatures mentioned in the study for GSVA analysis, related to Figures 3 and 4
Genes (6): GPC1 HSD17B4 KARS1 NUDT12 OGDH PGM1

Column: mmc19.xlsx-immune-Unnamed_151
Caption: of each sample using the "GSVA" R package.29 Detailed information is available in the **Table S18**  Table S18. Gene signatures mentioned in the study for GSVA analysis, related to Figures 3 and 4
Genes (5): BGN GPC3 HSD17B8 OPA1 PARP10

Column: mmc19.xlsx-immune-Unnamed_152
Caption: of each sample using the "GSVA" R package.29 Detailed information is available in the **Table S18**  Table S18. Gene signatures mentioned in the study for GSVA analysis, related to Figures 3 and 4
Genes (5): DCN DHCR7 GPC4 OXA1L PARP14

Column: mmc19.xlsx-immune-Unnamed_153
Caption: of each sample using the "GSVA" R package.29 Detailed information is available in the **Table S18**  Table S18. Gene signatures mentioned in the study for GSVA analysis, related to Figures 3 and 4
Genes (6): CBR1 GPR87 PARP16 PDHA1 PYGL RARS1

Column: mmc19.xlsx-immune-Unnamed_154
Caption: of each sample using the "GSVA" R package.29 Detailed information is available in the **Table S18**  Table S18. Gene signatures mentioned in the study for GSVA analysis, related to Figures 3 and 4
Genes (5): DHCR24 GUSB PARP6 PDHB PYGM

Column: mmc19.xlsx-immune-Unnamed_155
Caption: of each sample using the "GSVA" R package.29 Detailed information is available in the **Table S18**  Table S18. Gene signatures mentioned in the study for GSVA analysis, related to Figures 3 and 4
Genes (6): GYS1 HSD11B1 PARP8 PDHX PYGB TDO2

Column: mmc19.xlsx-immune-Unnamed_156
Caption: of each sample using the "GSVA" R package.29 Detailed information is available in the **Table S18**  Table S18. Gene signatures mentioned in the study for GSVA analysis, related to Figures 3 and 4
Genes (6): GYS2 HSD11B2 PDK4 PDZD11 PGAM1 SERINC3

Column: mmc19.xlsx-immune-Unnamed_157
Caption: of each sample using the "GSVA" R package.29 Detailed information is available in the **Table S18**  Table S18. Gene signatures mentioned in the study for GSVA analysis, related to Figures 3 and 4
Genes (6): EBP HAX1 PDP1 PGAM2 RFT1 SERINC1

Column: mmc19.xlsx-immune-Unnamed_158
Caption: of each sample using the "GSVA" R package.29 Detailed information is available in the **Table S18**  Table S18. Gene signatures mentioned in the study for GSVA analysis, related to Figures 3 and 4
Genes (6): ACAT1 BPGM HADHA HDLBP PHB2 PLB1

Column: mmc19.xlsx-immune-Unnamed_159
Caption: of each sample using the "GSVA" R package.29 Detailed information is available in the **Table S18**  Table S18. Gene signatures mentioned in the study for GSVA analysis, related to Figures 3 and 4
Genes (6): HADHB HMMR NAPRT PCK1 PHYH TST

Column: mmc19.xlsx-immune-Unnamed_160
Caption: of each sample using the "GSVA" R package.29 Detailed information is available in the **Table S18**  Table S18. Gene signatures mentioned in the study for GSVA analysis, related to Figures 3 and 4
Genes (6): ECHS1 HOMER1 PCK2 PMPCA SLC22A13 TMLHE

Column: mmc19.xlsx-immune-Unnamed_161
Caption: of each sample using the "GSVA" R package.29 Detailed information is available in the **Table S18**  Table S18. Gene signatures mentioned in the study for GSVA analysis, related to Figures 3 and 4
Genes (6): EHHADH HS2ST1 PAPSS1 POLR2F TXNRD1 UBIAD1

Column: mmc19.xlsx-immune-Unnamed_162
Caption: of each sample using the "GSVA" R package.29 Detailed information is available in the **Table S18**  Table S18. Gene signatures mentioned in the study for GSVA analysis, related to Figures 3 and 4
Genes (6): ETNK1 HS6ST2 POR PRELP TSHB VKORC1L1

Column: mmc19.xlsx-immune-Unnamed_163
Caption: of each sample using the "GSVA" R package.29 Detailed information is available in the **Table S18**  Table S18. Gene signatures mentioned in the study for GSVA analysis, related to Figures 3 and 4
Genes (6): ETNK2 HSPA5 MTHFD2L PC PRDX3 TYRP1

Column: mmc19.xlsx-immune-Unnamed_164
Caption: of each sample using the "GSVA" R package.29 Detailed information is available in the **Table S18**  Table S18. Gene signatures mentioned in the study for GSVA analysis, related to Figures 3 and 4
Genes (6): DCT ELOVL1 IDH1 RAE1 RETSAT SLC5A8

Column: mmc19.xlsx-immune-Unnamed_165
Caption: of each sample using the "GSVA" R package.29 Detailed information is available in the **Table S18**  Table S18. Gene signatures mentioned in the study for GSVA analysis, related to Figures 3 and 4
Genes (6): ELOVL2 IDUA NAXD RANBP2 RHOT1 TYR

Column: mmc19.xlsx-immune-Unnamed_166
Caption: of each sample using the "GSVA" R package.29 Detailed information is available in the **Table S18**  Table S18. Gene signatures mentioned in the study for GSVA analysis, related to Figures 3 and 4
Genes (6): ELOVL3 IER3 MTHFD1L PSMD14 RHOT2 RPIA

Column: mmc19.xlsx-immune-Unnamed_167
Caption: of each sample using the "GSVA" R package.29 Detailed information is available in the **Table S18**  Table S18. Gene signatures mentioned in the study for GSVA analysis, related to Figures 3 and 4
Genes (6): ACACA ELOVL4 IGFBP3 NAGS SDHA SLC26A1

Column: mmc19.xlsx-immune-Unnamed_168
Caption: of each sample using the "GSVA" R package.29 Detailed information is available in the **Table S18**  Table S18. Gene signatures mentioned in the study for GSVA analysis, related to Figures 3 and 4
Genes (6): HIBCH IL13RA1 MVD PANK1 SDC1 SDHB

Column: mmc19.xlsx-immune-Unnamed_169
Caption: of each sample using the "GSVA" R package.29 Detailed information is available in the **Table S18**  Table S18. Gene signatures mentioned in the study for GSVA analysis, related to Figures 3 and 4
Genes (6): AASS IRS2 MOCS1 SDC2 SDHC TM7SF2

Column: mmc19.xlsx-immune-Unnamed_170
Caption: of each sample using the "GSVA" R package.29 Detailed information is available in the **Table S18**  Table S18. Gene signatures mentioned in the study for GSVA analysis, related to Figures 3 and 4
Genes (5): AADAT ISG20 SDC3 SDHD SQLE

Column: mmc19.xlsx-immune-Unnamed_171
Caption: of each sample using the "GSVA" R package.29 Detailed information is available in the **Table S18**  Table S18. Gene signatures mentioned in the study for GSVA analysis, related to Figures 3 and 4
Genes (5): KDELR3 KMO LSS SDC4 SLC25A11

Column: mmc19.xlsx-immune-Unnamed_172
Caption: of each sample using the "GSVA" R package.29 Detailed information is available in the **Table S18**  Table S18. Gene signatures mentioned in the study for GSVA analysis, related to Figures 3 and 4
Genes (5): ACMSD ESRRA KIF20A SLC25A12 ST3GAL1

Column: mmc19.xlsx-immune-Unnamed_173
Caption: of each sample using the "GSVA" R package.29 Detailed information is available in the **Table S18**  Table S18. Gene signatures mentioned in the study for GSVA analysis, related to Figures 3 and 4
Genes (5): FAAH KIF2A RPS10 SLC25A20 ST3GAL2

Column: mmc19.xlsx-immune-Unnamed_174
Caption: of each sample using the "GSVA" R package.29 Detailed information is available in the **Table S18**  Table S18. Gene signatures mentioned in the study for GSVA analysis, related to Figures 3 and 4
Genes (5): FABP4 LCT RPS11 SLC25A3 ST3GAL4

Column: mmc19.xlsx-immune-Unnamed_175
Caption: of each sample using the "GSVA" R package.29 Detailed information is available in the **Table S18**  Table S18. Gene signatures mentioned in the study for GSVA analysis, related to Figures 3 and 4
Genes (5): FABP7 LHPP RPS12 SLC25A4 ST3GAL3

Column: mmc19.xlsx-immune-Unnamed_176
Caption: of each sample using the "GSVA" R package.29 Detailed information is available in the **Table S18**  Table S18. Gene signatures mentioned in the study for GSVA analysis, related to Figures 3 and 4
Genes (5): FABP5 LHX9 RPS13 SLC25A5 SLC5A1

Column: mmc19.xlsx-immune-Unnamed_177
Caption: of each sample using the "GSVA" R package.29 Detailed information is available in the **Table S18**  Table S18. Gene signatures mentioned in the study for GSVA analysis, related to Figures 3 and 4
Genes (5): FABP3 MDH1 RPS14 SLC25A6 SLC5A2

Column: mmc19.xlsx-immune-Unnamed_178
Caption: of each sample using the "GSVA" R package.29 Detailed information is available in the **Table S18**  Table S18. Gene signatures mentioned in the study for GSVA analysis, related to Figures 3 and 4
Genes (5): FABP2 MDH2 RPS15 SLC5A3 SUCLA2

Column: mmc19.xlsx-immune-Unnamed_179
Caption: of each sample using the "GSVA" R package.29 Detailed information is available in the **Table S18**  Table S18. Gene signatures mentioned in the study for GSVA analysis, related to Figures 3 and 4
Genes (5): FABP1 ME1 RPS16 SLC5A4 SUCLG1

Column: mmc19.xlsx-immune-Unnamed_180
Caption: of each sample using the "GSVA" R package.29 Detailed information is available in the **Table S18**  Table S18. Gene signatures mentioned in the study for GSVA analysis, related to Figures 3 and 4
Genes (5): FASN ME2 RPS17 SGSH SUPV3L1

Column: mmc19.xlsx-immune-Unnamed_181
Caption: of each sample using the "GSVA" R package.29 Detailed information is available in the **Table S18**  Table S18. Gene signatures mentioned in the study for GSVA analysis, related to Figures 3 and 4
Genes (5): FDFT1 MED24 RPS18 SI SURF1

Column: mmc19.xlsx-immune-Unnamed_182
Caption: of each sample using the "GSVA" R package.29 Detailed information is available in the **Table S18**  Table S18. Gene signatures mentioned in the study for GSVA analysis, related to Figures 3 and 4
Genes (5): FGF21 MERTK RPS19 TALDO1 TCIRG1

Column: mmc19.xlsx-immune-Unnamed_183
Caption: of each sample using the "GSVA" R package.29 Detailed information is available in the **Table S18**  Table S18. Gene signatures mentioned in the study for GSVA analysis, related to Figures 3 and 4
Genes (5): ALOX5AP MET RPS15A TIMM10 TKT

Column: mmc19.xlsx-immune-Unnamed_184
Caption: of each sample using the "GSVA" R package.29 Detailed information is available in the **Table S18**  Table S18. Gene signatures mentioned in the study for GSVA analysis, related to Figures 3 and 4
Genes (5): FDPS MIF RPS2 TIMM13 TPR

Column: mmc19.xlsx-immune-Unnamed_185
Caption: of each sample using the "GSVA" R package.29 Detailed information is available in the **Table S18**  Table S18. Gene signatures mentioned in the study for GSVA analysis, related to Figures 3 and 4
Genes (5): CIDEC MIOX RPS20 TIMM17A TREH

Column: mmc19.xlsx-immune-Unnamed_186
Caption: of each sample using the "GSVA" R package.29 Detailed information is available in the **Table S18**  Table S18. Gene signatures mentioned in the study for GSVA analysis, related to Figures 3 and 4
Genes (5): FURIN MPI RPS21 SLC25A1 TIMM50

Column: mmc19.xlsx-immune-Unnamed_187
Caption: of each sample using the "GSVA" R package.29 Detailed information is available in the **Table S18**  Table S18. Gene signatures mentioned in the study for GSVA analysis, related to Figures 3 and 4
Genes (5): KDSR MXI1 NUP155 RPS23 TIMM8B

Column: mmc19.xlsx-immune-Unnamed_188
Caption: of each sample using the "GSVA" R package.29 Detailed information is available in the **Table S18**  Table S18. Gene signatures mentioned in the study for GSVA analysis, related to Figures 3 and 4
Genes (5): FYN NANP RPS24 RPS27A TIMM9

Column: mmc19.xlsx-immune-Unnamed_189
Caption: of each sample using the "GSVA" R package.29 Detailed information is available in the **Table S18**  Table S18. Gene signatures mentioned in the study for GSVA analysis, related to Figures 3 and 4
Genes (5): NASP PIKFYVE RPS25 TOMM22 UBA52

Column: mmc19.xlsx-immune-Unnamed_190
Caption: of each sample using the "GSVA" R package.29 Detailed information is available in the **Table S18**  Table S18. Gene signatures mentioned in the study for GSVA analysis, related to Figures 3 and 4
Genes (5): CHIA G0S2 NDST3 RPS26 TOMM70

Column: mmc19.xlsx-immune-Unnamed_191
Caption: of each sample using the "GSVA" R package.29 Detailed information is available in the **Table S18**  Table S18. Gene signatures mentioned in the study for GSVA analysis, related to Figures 3 and 4
Genes (5): CHIT1 GALC NDUFV3 RPS27 UQCR10

Column: mmc19.xlsx-immune-Unnamed_192
Caption: of each sample using the "GSVA" R package.29 Detailed information is available in the **Table S18**  Table S18. Gene signatures mentioned in the study for GSVA analysis, related to Figures 3 and 4
Genes (5): GGPS1 NOL3 NUP133 RPS27A UQCR11

Column: mmc19.xlsx-immune-Unnamed_193
Caption: of each sample using the "GSVA" R package.29 Detailed information is available in the **Table S18**  Table S18. Gene signatures mentioned in the study for GSVA analysis, related to Figures 3 and 4
Genes (5): GGT1 NSDHL NUP54 RPS28 UQCRB

Column: mmc19.xlsx-immune-Unnamed_194
Caption: of each sample using the "GSVA" R package.29 Detailed information is available in the **Table S18**  Table S18. Gene signatures mentioned in the study for GSVA analysis, related to Figures 3 and 4
Genes (5): GGT5 NT5E NUP58 RPS29 UQCRC1

Column: mmc19.xlsx-immune-Unnamed_195
Caption: of each sample using the "GSVA" R package.29 Detailed information is available in the **Table S18**  Table S18. Gene signatures mentioned in the study for GSVA analysis, related to Figures 3 and 4
Genes (5): GK2 P4HA1 RPE RPS3 UQCRC2

Column: mmc19.xlsx-immune-Unnamed_196
Caption: of each sample using the "GSVA" R package.29 Detailed information is available in the **Table S18**  Table S18. Gene signatures mentioned in the study for GSVA analysis, related to Figures 3 and 4
Genes (5): FAU GBA1 P4HA2 TPI1 UQCRFS1

Column: mmc19.xlsx-immune-Unnamed_197
Caption: of each sample using the "GSVA" R package.29 Detailed information is available in the **Table S18**  Table S18. Gene signatures mentioned in the study for GSVA analysis, related to Figures 3 and 4
Genes (5): AGRN CGA PAM RPS3A UQCRH

Column: mmc19.xlsx-immune-Unnamed_198
Caption: of each sample using the "GSVA" R package.29 Detailed information is available in the **Table S18**  Table S18. Gene signatures mentioned in the study for GSVA analysis, related to Figures 3 and 4
Genes (5): DCXR GLIPR1 PAXIP1 RPS4X UQCRQ

Column: mmc19.xlsx-immune-Unnamed_199
Caption: of each sample using the "GSVA" R package.29 Detailed information is available in the **Table S18**  Table S18. Gene signatures mentioned in the study for GSVA analysis, related to Figures 3 and 4
Genes (5): EPM2A GK PC RPS4Y1 VDAC1

Column: mmc19.xlsx-immune-Unnamed_200
Caption: of each sample using the "GSVA" R package.29 Detailed information is available in the **Table S18**  Table S18. Gene signatures mentioned in the study for GSVA analysis, related to Figures 3 and 4
Genes (5): CEMIP GLTP PDK3 RPS5 VDAC2

Column: mmc19.xlsx-immune-Unnamed_201
Caption: of each sample using the "GSVA" R package.29 Detailed information is available in the **Table S18**  Table S18. Gene signatures mentioned in the study for GSVA analysis, related to Figures 3 and 4
Genes (5): GPD1 NUP205 PGM2 RPS6 VDAC3

Column: mmc16.xlsx-ACC-Var2
Caption: Table S15. DNA methylation changes of mRNA in the high CPI group across TCGA 33 cancer types, related to Figure 5
Genes (664): AASS ABCE1 ABRACL ACIN1 ACP6 ADAM32 ADAR ADCK5 ADCY9 ADGRG7 ADHFE1 ADI1 ADPGK AFAP1L2 AFG2A AGFG1 AGPAT1 AGTR1 AHCTF1 AIDA AIG1 AIRIM AKR1E2 ANAPC5 ANKAR ANKRD34B ANP32E ARFGEF2 ARG2 ARHGAP10 ARHGAP29 ARHGEF10 ARID2 ARL10 ARSD ATAD5 ATL1 ATP6V1A ATP8B2 ATXN2L B3GALNT1 B3GAT2 B3GNT9 B4GALT6 BARHL2 BBX BCAR3 BCL10 BCL7C BEAN1 BECN1 BET1L BICDL1 BID BIK BLOC1S3 BMAL1 BMPR2 BOK BSN BTN3A3 C11orf68 C12orf43 C12orf60 C1orf87 C20orf96 C2CD2 C5 CA13 CAMK4 CASP3 CAVIN1 CBLB CBS CCDC102A CCDC134 CCDC141 CCDC34 CCDC40 CCDC62 CCDC83 CCSER2 CD274 CD5 CDC42 CDCA7 CDCA8 CDH13 CDK11A CDK8 CDKN2D CDR2L CDS2 CENPA CENPQ CEP135 CFAP44 CFAP46 CFDP1 CFL1 CGNL1 CHCHD7 CHST12 CIRSR CLCN2 CLCN6 CLDN11 CLXN CMTM7 CMTM8 CMTR2 CNOT10 COA4 COL21A1 COPB2 COX6C CPD CRACDL CRAMP1 CRIP3 CRYZ CSTB CTSD CTSO CTXN2 CUX2 CYB5R4 CYBRD1 CYP27B1 CYP2A7 CYP46A1 DAP DCTN2 DCTN3 DCUN1D3 DCUN1D5 DDO DDRGK1 DDX6 DDX60L DEFB104A DEGS2 DHX35 DHX58 DNAAF10 DNAAF2 DNAAF9 DNAJA3 DNAJC24 DNAJC3 DOCK1 DOCK11 DOCK8 DOHH DOK4 DOK5 DRAM1 DRC1 DRC8 DRG1 DTD1 DTWD1 DTX1 DUSP26 DYSF ECE1 ECHDC2 EEIG1 EID2B EIF3L EIF6 ELMO1 ELOVL4 ELP3 EML2 EN2 ENTREP2 ENTREP3 EOGT EPC1 EPG5 ERAS ERCC6 ETS1 ETV1 EVA1A F2R FAM151B FAM168A FAM171A1 FAM204A FAM234B FARP2 FAT1 FBLL1 FBXL18 FBXO38 FBXO4 FCAMR FCF1 FHL2 FIZ1 FJX1 FKBP4 FKBP9 FOXB1 FOXJ3 FOXL2 FOXP1 FOXRED1 FREM3 FRS3 FUT4 G3BP2 GALNT3 GALNT4 GAS2 GCFC2 GDAP1 GET3 GGCX GINS1 GIPC1 GIPC3 GLIPR1 GLT8D2 GMIP GNAO1 GNG12 GNMT GNPAT GOLGA7B GP2 GPAT4 GPD1L GPR161 GPR20 GPR39 GPR4 GPRASP1 GRIK3 GSC GYG1 GYG2 H1-5 HEATR6 HEG1 HENMT1 HERC3 HHIP HIPK3 HIPK4 HLA-B HMCN1 HNRNPA2B1 HOATZ HOMEZ HOXA9 HOXB4 HOXB8 HOXD11 HPF1 HPS3 HPS5 HRK HS3ST2 HSD17B12 HSDL1 HSF2BP HUNK ICMT IFI44 IFIT3 IGDCC3 IHH IKZF1 IL17D INSR INSYN2B IPO4 IRAK3 ISOC1 ITGA6 ITPK1 ITPRIPL2 IZUMO2 JAKMIP2 KATNAL2 KATNB1 KCNA2 KCTD12 KDM5A KDM8 KHDC1 KIAA0319 KIF17 KIF20B KIFC2 KIR2DL3 KLC1 KLHDC3 KLHDC7B KLHL24 KNOP1 KNTC1 KPTN KRT27 KRT35 KRT76 KRT81 LARP1 LBH LCE2B LDAF1 LDHA LDLRAD3 LGI2 LHX6 LIMS2 LIX1L LRPPRC LRRC46 LY6G5C LYN MAFA MAMLD1 MANSC1 MAP1B MAP2 MAP3K11 MAP7 MAVS MCM7 MDP1 MED20 MEMO1 MESD METTL3 MFN1 MGME1 MIA2 MIMS2 MIS18BP1 MITD1 MKX MLF2 MMAB MOB1A MPZL2 MROH1 MRPL11 MRPS18B MRPS23 MSH5 MSRB3 MT1E MTG1 MTNR1B MTO1 MVP MYBPC2 MYCBP2 MYH11 MYH9 MYLK MYO5C N4BP2L1 NAA60 NAAA NADK NADSYN1 NAMPT NANP NAT8 NAXE NCOA5 NDRG1 NDUFS8 NEK2 NEU1 NFATC4 NHERF1 NIP7 NKAIN3 NKAPL NOC4L NOL11 NPEPL1 NQO1 NRBP1 NRK NSD2 NSUN7 NT5E NTNG2 NUBP2 NUBPL NUCLEOLIN NUDT19 NUP107 OGFOD2 OMG OR4C15 OR56A5 OR6C65 OR8D1 OTUD4 OTULIN PABPC1L PAQR8 PARP14 PCCA PCNX1 PDZD7 PERP PEX26 PEX5 PFDN4 PFN2 PHRF1 PIGL PKIA PLAAT1 PLAAT5 PLAGL2 PLIN2 PLK5 PLOD1 PLRG1 POC5 POLD2 POLE POLE2 POLR2A PPDPF PPIC PPME1 PPP2R1B PPP3R1 PRDM16 PRKD2 PRPF19 PRRG1 PRRT4 PSEN2 PSIP1 PSMB10 PSMB8 PSMC5 PSME2 PSME3IP1 PTCH2 PTF1A PTGES3 PTGS1 PTPN1 PTPRH PTRH1 PUS3 QRICH1 RAB31 RAB40C RABL2B RAD9A RAET1G RALGPS1 RAP2B RARRES1 RASGEF1A RASSF7 RBL1 RBM14 RBM24 RBM43 RBM7 RCC2 REEP2 REST RFXANK RHOB RHPN2 RMND5B RNF19B RNF212 RNH1 ROBO2 ROPN1L RPL7L1 RPLP0 RPRD2 RPS6KA2 RPS6KB2 RSPO2 RUNX2 RWDD2B RXRG SAGE1 SAMD10 SAMD11 SAYSD1 SCRN1 SDHD SEC23IP SELENON SENP3 SETD1A SETD1B SEZ6L SIX4 SIX6 SKA1 SLAIN2 SLC12A1 SLC16A7 SLC1A1 SLC1A2 SLC22A3 SLC24A3 SLC25A1 SLC25A12 SLC25A21 SLC25A28 SLC26A6 SLC33A1 SLC35E3 SLC35G5 SLC39A1 SLC47A1 SMARCA1 SMARCD1 SMC2 SMCHD1 SMPD1 SNAP47 SNPH SNTG2 SOX1 SOX21 SP100 SP3 SPART SPATA4 SPINT3 SRD5A3 ST13 STARD3 STAU1 STRAP STX6 SUCLG1 SULF2 SUPT4H1 SYNDIG1 SYNDIG1L SYT10 TAF11 TAF1C TATDN1 TCF21 TECPR1 TECR TFAP2E TFG TFPI2 TGM4 THAP9 THRAP3 THYN1 TMEFF1 TMEM101 TMEM107 TMEM116 TMEM128 TMEM202 TMEM234 TMEM242 TMEM44 TMEM62 TMEM87A TMF1 TMOD1 TNFRSF11A TNFRSF11B TNFRSF21 TOPBP1 TP53TG3B TPRA1 TRAF3 TRAF3IP2 TRAPPC8 TRERF1 TRIM28 TRIM40 TRMT61B TRPC4AP TSPYL1 TSPYL5 TTC17 TTC29 TTC8 TTC9B TUBGCP4 TUSC2 TXNIP TYW3 UBE2D3 UBE2O UBE2Q2 UBR3 UNC50 UROS USB1 USO1 USP17L2 UTP23 VCAN VDR VIPR2 VPS13D VSIG4 WAPL WDR12 WDR18 WSB1 WSB2 WSCD1 WTAP WWC2 XPA XPO1 YJU2 YY1 ZC3H13 ZC3HAV1L ZCCHC17 ZCCHC2 ZDHHC24 ZFP90 ZIC5 ZMPSTE24 ZNF189 ZNF23 ZNF273 ZNF334 ZNF37A ZNF385D ZNF513 ZNF518B ZNF530 ZNF532 ZNF536 ZNF552 ZNF569 ZNF592 ZNF625 ZNF660 ZNF69 ZNF771 ZNF778 ZNF783 ZNF786 ZNF875 ZNHIT2 ZNRD2
